Source: Rummagene, which extracts columns of genes from supplementary tables. Genes are given as human symbols even where the study used another organism, and not in the table's order.

Genes (24): TTR, CNDP1, F2, AZGP1, GSN, C6, GPX3, PGLYRP2, CLU, HGFAC, C3, SERPIND1, SERPINA6, C4A, PPBP, BTD, C1R, SERPING1, C2, KLKB1, LUM, SERPINF2, KNG1, CFP
Column: supp_jem.20111843_JEM_20111843_TablesS1-S4.xlsx-Table_1-Protein; supp_jem.20111843_JEM_20111843_TablesS1-S4.xlsx-SI_Table_S1_Peptide_Assay-GeneName; JEM_20111843.nxml--Protein
Caption: Supplemental Material

Paper: PMC3549705
